Paper: PMC11983508
Source: Rummagene, which extracts columns of genes from supplementary tables. Genes are given as human symbols even where the study used another organism, and not in the table's order.

Column: fgene-16-1556495.nxml-TABLE_1-Targets
Genes (9): EZH2, COL1A1, FGFR2, ZEB1, KLF4, PTEN, VEGFA, SIRT1, SOCS1

Column: fgene-16-1556495.nxml-TABLE_2-Targets
Genes (7): SLC2A1, EZH2, STAT3, KLF4, TCEAL1, IL6, SRSF1
